Source: Rummagene, which extracts columns of genes from supplementary tables. Genes are given as human symbols even where the study used another organism, and not in the table's order.

Genes (6): CCL11, CCL4, CCL5, CXCL11, CXCL5, IL10
Column: ijms-22-00705.nxml--ILs
Caption: or IL-17, are frequently increased in the sera of hMDS and low-risk MDS patients (**Table 2**)  Deregulated cytokines in hypoplastic myelodysplastic syndrome (hMDS)CCL4CCL5CCL11CXCL5CXCL11IL-10

Genes (5): CCL2, CCL5, CXCL10, DKK1, SELL
Column: ijms-22-00705.nxml--Chemokines
Caption: or IL-17, are frequently increased in the sera of hMDS and low-risk MDS patients (**Table 2**)  Deregulated cytokines in hypoplastic myelodysplastic syndrome (hMDS)CCL4CCL5CCL11CXCL5CXCL11IL-10

Paper: PMC7828244
